Gene lists read by software from the paper's tables and supplementary files (Rummagene). Names were converted to human gene symbols, whatever the organism studied; row order is not kept.

Genes (17): ACAT1 SC5D FDFT1 ACAT2 MSMO1 PPIA GAPDH HMGCS2 SREBF2 MVD INSIG1 HMGCS1 HMGCR DHCR7 SQLE FDPS DHCR24
Column: crc-24-0049-s01.docx-0-Gene_name

Paper: PMC11197925
